Source: Rummagene, which extracts columns of genes from supplementary tables. Genes are given as human symbols even where the study used another organism, and not in the table's order.

Genes (36): MSN IQGAP1 POTEE TES RPS8 PSAP FSCN1 TPM1 DCD GSN SYNCRIP ENO2 FUCA1 MYOF ALDOA APOL2 COL1A2 TKT CLTC TUBA3D CAST QPRT VAT1 PSMD11 ACTG1 TUBA3E NAGK TUBA4A EFTUD2 ACTN2 POTEF GSR EPHX1 ZNF727 BPNT1 VIM
Column: 12882_2016_Article_249.nxml--Protein
Caption: 36 proteins were upregulated in P6 cells compared to P3 cells (Tables 1 and **2**)  The upregulated DEPs in P6 tubule cells detected by LC-MS (Fold change >1.5)GSRACTG1ENO2POTEFPOTEESYNCRIPTUBA4AACTN2ALDOAAPOL2BPNT1CASTCLTCCOL1A2DCDEFTUD2EPHX1FSCN1FUCA1GSNIQGAP1MSNMYOFNAGKPSAPPSMD11QPRTRPS8TESTKTTPM1TUBA3DTUBA3EVAT1VIMZNF727

Paper: PMC4818421
